Source: Rummagene, which extracts columns of genes from supplementary tables. Genes are given as human symbols even where the study used another organism, and not in the table's order.

Genes (21): CALR, CAV1, CCDC178, CRYAB, CSPG4, CXCL12, FASN, GLI2, HGF, IGF1, ILK, INHBB, ITGA5, LRP1, MMP9, NTF3, PDGFRA, SATB1, THBS1, TPM1, ZEB1
Column: medi-103-e38999.nxml-Table_2-Gene_Symbol

Genes (7): CALR, CAV1, CSPG4, FASN, HGF, INHBB, SATB1
Column: medi-103-e38999.nxml-Table_3-Symbol

Paper: PMC11398808
